Gene lists read by software from the paper's tables and supplementary files (Rummagene). Names were converted to human gene symbols, whatever the organism studied; row order is not kept.

Genes (1155): AAMP, ABCA1, ABCA10, ABCA12, ABCA13, ABCA7, ABCB11, ABCF1, ABHD8, ABL1, ACACB, ACAD9, ACAP2, ACIN1, ACSM2A, ACTB, ACTN2, ADAM11, ADAMTS20, ADAMTSL3, ADAMTSL4, ADAP1, ADCY4, ADGRA3, ADGRB3, ADGRF3, ADGRG4, ADGRL1, ADGRL2, AFG2A, AGAP9, AGO1, AHNAK, AIDA, AIMP1, AIP, AK7, AKAP9, AKR1C4, AKT1, ALDH16A1, ALG13, ALKBH1, ALS2, AMBN, AMOTL2, AMT, ANGEL1, ANGPTL4, ANK2, ANKFN1, ANKHD1, ANKHD1-EIF4EBP3, ANKRD12, ANKRD17, ANKRD18B, ANKRD30A, ANKRD36, ANKRD36C, ANKRD55, ANKRD6, ANKRD7, ANLN, ANO1, ANO5, ANPEP, ANXA7, AOPEP, AP3B1, AP4B1, APAF1, APPL1, ARFGEF1, ARGLU1, ARHGAP24, ARHGAP45, ARHGEF18, ARID4B, ARSL, ASNS, ATAD2, ATAD2B, ATE1, ATF2, ATG14, ATG2B, ATIC, ATP11B, ATXN7, BAHD1, BAZ2B, BCL9L, BCR, BEND5, BIRC6, BLTP1, BMP1, BMP2K, BNC2, BPTF, BRAP, BSND, BTBD7, C10orf88, C16orf89, C1QBP, C1QTNF9B, C1R, C1S, C2CD5, C5, C9orf43, CABIN1, CACNA1C, CACNA1G, CACNA2D1, CACNB2, CALCB, CAMK2D, CAND1, CAPN15, CARD11, CASD1, CASP4, CATSPERT, CBLL1, CCDC181, CCDC191, CCDC40, CCDC62, CCDC66, CCDC82, CCDC87, CCDC9, CCDC90B, CCDC9B, CCSER2, CCZ1B, CD19, CD1B, CD200R1, CD37, CDC42BPA, CDHR4, CDIN1, CDK11A, CDK19, CDK5RAP2, CDKL5, CDON, CDS1, CEACAM8, CELF5, CEMIP, CEP164, CEP170B, CEP192, CEP290, CEP295, CEP350, CEP57, CEP70, CEP78, CFAP210, CFAP221, CFAP57, CHKB, CHL1, CHMP1A, CHRM2, CHRM3, CHUK, CIMAP2, CIMIP2A, CIROZ, CLASP2, CLCA4, CLCC1, CLDN18, CLEC16A, CLK1, CLPB, CLSTN1, CMSS1, CMTR2, CNOT4, CNST, CNTN4, CNTN5, CNTNAP1, CNTNAP3B, CNTNAP4, COA8, COG2, COL15A1, COL21A1, COL3A1, COL4A1, COL5A2, COL5A3, COL6A6, COL7A1, COL8A2, COMMD3, COMMD3-BMI1, COPG2, CORO7, CORO7-PAM16, CPA3, CPAP, CPB1, CPLANE1, CPNE2, CPOX, CPSF1, CPSF3, CPSF7, CPT1A, CRACR2A, CRB1, CRELD1, CSF2RB, CSMD1, CSN3, CSNK2A1, CSPG4, CSPG5, CTAGE8, CTDP1, CTDSPL, CTH, CTPS1, CTTNBP2, CUX2, CWC27, CYB5R5, CYBB, CYLD, CYP26A1, CYP27C1, CYP2B6, CYP4B1, CYP7A1, CYSLTR1, CYTH1, DAB2IP, DAD1, DAP3, DAW1, DCAF1, DCAF13, DCBLD1, DCDC1, DCHS1, DCK, DCTN1, DCUN1D1, DCUN1D4, DDX10, DDX50, DDX51, DENND10, DGCR8, DGKG, DHPS, DHX16, DHX29, DHX30, DHX38, DIDO1, DISP3, DIXDC1, DKK1, DKKL1, DLGAP5, DNAAF9, DNAH1, DNAH8, DNAI4, DNAJA1, DNAJA4, DNAJC1, DPP10, DPP7, DPPA4, DPYD, DROSHA, DSC3, DST, DTD1, DTX3, DYNC2H1, DYNC2I1, DYSF, DZIP1L, E2F1, EEA1, EEF1B2, EFCAB3, EGFL6, EID2, EIF1AX, EIF2AK1, EIF2AK3, EIF4A1, EIF4G1, ELAPOR1, ELAVL3, ELMO1, EPB41L4A, EPCAM, EPHA4, EPHB1, EPHX1, EPPK1, EPRS1, ERBB4, ERC2, EREG, ERP44, ESCO2, ESRRA, EVC2, EXOSC3, EXPH5, EYA1, F12, FAAP100, FAM13C, FAM167B, FAM186B, FANCE, FANCI, FANCM, FASTK, FAT4, FBN1, FBN2, FBXL3, FBXO5, FBXO9, FCGR3B, FGFR1OP2, FGFR2, FGFR4, FILIP1L, FIRRM, FLACC1, FLG, FLT4, FMN1, FMN2, FMR1NB, FNDC3B, FOLH1, FOXA3, FOXK1, FOXP1, FPGT-TNNI3K, FREM2, FRMD6, FSIP1, FUS, GABPB1, GABRB2, GADD45G, GAL3ST3, GALR2, GARIN4, GASK1A, GATAD2B, GBA1, GDI1, GGPS1, GLB1L2, GLS2, GNAT3, GNB1L, GOLGA4, GOLGB1, GORASP1, GP2, GPCPD1, GPD1L, GPI, GPR107, GPR18, GPR39, GRAMD4, GRB7, GREB1, GRIK1, GRIN1, GRM6, GSAP, GTF2IRD1, GTPBP4, GUCY2D, GZMA, H2AC20, H2BC15, HACD3, HAPSTR1, HAS2, HCST, HEATR5A, HEATR5B, HEATR9, HECTD1, HECTD4, HELQ, HENMT1, HERC1, HGSNAT, HHAT, HHLA1, HHLA2, HINFP, HIPK1, HIVEP3, HMCN1, HMGB3, HMGCR, HNRNPA0, HOGA1, HOXA13, HOXC10, HOXC8, HOXD8, HPDL, HSDL1, HSDL2, HSP90AB1, HTR2A, IARS2, IFFO2, IFT54, IFT74, IGF2R, IGFLR1, IGSF23, IGSF9, IK, IL1RAPL1, IL32, IL36R, IL40, IL6ST, ILF3, IMPDH1, INSR, INTS14, IPO11, IQSEC1, IQUB, ISLR, IST1, ITGA4, ITIH6, ITPR1, ITPR2, IWS1, JAKMIP2, JARID2, JKAMP, JPH1, JTB, KANK2, KAT6A, KCND1, KCNG1, KCNH2, KCNIP4, KCNQ2, KCNU1, KDM3A, KDM5A, KDM5B, KDM6B, KDM7A, KHSRP, KIAA0825, KIAA1217, KIF13B, KIF14, KIF18B, KIF1A, KIF21A, KIF24, KIF6, KLHL29, KLHL31, KLHL36, KLK1, KMT2C, KNCN, KRABD4, KRT13, KRT16, KRT26, KRT32, KRT39, KRT74, KRTAP10-6, KRTAP4-11, L2HGDH, LAMA1, LAMA5, LAMC3, LARP4, LARP6, LARS2, LCOR, LGALS4, LGR4, LHCGR, LIMK1, LIX1L, LMCD1, LNPK, LONRF2, LOXL2, LRP1B, LRRC23, LRRC41, LRRC49, LRRN4, LTB4R, LTBP1, LYST, MACF1, MAEL, MAGI1, MAGI2, MALRD1, MAN2C1, MAP4K1, MAP6, MAP9, MAPK4, MAPKBP1, MARCO, MARK1, MAS1L, MAST2, MATCAP1, MAU2, MCCC2, MCF2L2, MCM3AP, MDC1, MDM4, MDP1, ME1, ME3, MED12L, MED13, MED13L, MED23, MELTF, MEPCE, METAP2, METTL25, MEX3A, MEX3B, MFSD1, MITF, MKI67, MKLN1, MND1, MNDA, MNT, MON2, MPHOSPH9, MRC1, MRPL46, MRPS10, MRPS14, MRPS5, MST1, MST1R, MT-ND1, MTERF3, MTHFD1L, MTMR11, MTMR4, MTMR6, MTUS1, MUC12, MUC17, MUC21, MUC3A, MUC4, MUC6, MVB12A, MYBPC1, MYH1, MYH4, MYLK3, MYO10, MYO15A, MYO1B, MYO3A, MYO5A, MYO6, N4BP3, NAA30, NAT10, NAV3, NBEA, NBPF9, NCBP3, NCKAP5, NCOA2, NCOA6, NDRG3, NDUFA13, NDUFA2, NDUFAF5, NEB, NEDD4, NEDD8-MDP1, NEK3, NEK7, NELL1, NEMF, NEXMIF, NEXN, NF1, NFATC4, NFRKB, NFU1, NHSL1, NIM1K, NIN, NIPBL, NIPSNAP2, NLE1, NLGN3, NLRP14, NLRP2, NLRP3, NME8, NOD1, NOX1, NOXA1, NPNT, NPR2, NPR3, NR6A1, NSD3, NSRP1, NT5DC1, NT5E, NUDCD1, NUDT1, NUFIP2, NUMB, NUP153, NUP210L, NUP85, NUP88, NUP98, NVL, NXPE3, OBSCN, ODAPH, OIT3, OR10H3, OR1M1, OR2J2, OR2M2, OR51A2, OR51A4, OR51G1, OR51Q1, OR5D16, OR7G3, OR9G4, OSBPL5, PACS2, PALB2, PAM, PAN2, PANX1, PARM1, PARP1, PARPBP, PATJ, PCDH15, PCDH17, PCDHB8, PCDHGB2, PCGF3, PCK2, PCLO, PCM1, PCNX2, PCOLCE, PCSK9, PDLIM7, PDS5B, PDSS1, PDXDC1, PER1, PER2, PFKFB3, PFKM, PFN2, PFN3, PHAF1, PHF11, PHF8, PHGDH, PHKA2, PHKB, PHYHD1, PHYHIPL, PIAS2, PIGR, PIH1D2, PIM3, PIWIL1, PKHD1, PKP1, PLA2R1, PLCD1, PLCL2, PLD2, PLEKHA7, PLEKHF2, PLEKHG1, PLEKHG2, PLEKHH2, PLK2, PLPPR3, PLXNB1, PML, PNISR, PNMA8B, PNPLA7, POGZ, POLA1, POLR3A, POP1, POSTN, PPA2, PPARG, PPEF1, PPIG, PPP1R13B, PPP1R14C, PPP1R16A, PPP1R26, PPP2CB, PPP2R5E, PPP3CB, PPP4R4, PRAMEF19, PRDM10, PRDM16, PRDM9, PREX2, PRF1, PRG4, PRICKLE2, PRKACG, PRKAG1, PRKCE, PRKDC, PRMT1, PROM1, PROX1, PRPF19, PRR5, PRRC2B, PSD, PSD3, PSMB5, PSMB7, PSTPIP2, PTBP1, PTGES3, PTGS2, PTH1R, PTK2, PTPN13, PTPRD, PTPRK, PTPRN2, PTPRT, PTPRU, PTX4, PUM3, PWP1, PWWP2A, PYGM, QSOX1, R3HDM4, RAB34, RACGAP1, RAD23A, RAD50, RAD54L2, RAD9A, RAI1, RAI2, RANBP9, RAP1B, RARS2, RB1CC1, RBBP5, RBL1, RBM14, RBM15, RBM19, RBM27, RBM6, RC3H1, RCN1, RELL2, RELN, RERG, REV3L, RFC3, RFX7, RGPD3, RGS1, RGS3, RGS8, RHD, RIMS2, RLN1, RNF103, RNF103-CHMP3, RNF139, RNF17, RNF180, RNF20, RPGRIP1, RPL36A, RPL36A-HNRNPH2, RPL7L1, RRAS2, RRP15, RS1, RSPO1, RSRC2, RTBDN, RTKN, RTL1, RUFY3, RYR2, SALL2, SAMD9L, SAP130, SBF1, SC5D, SCAF1, SCAPER, SCN1A, SCN4A, SCN7A, SDC2, SEC22C, SELENOV, SEMA3D, SEMA4G, SEMA6A, SENP1, SESN3, SETBP1, SETD5, SETD7, SETDB1, SF3A2, SFTPB, SH2B3, SH2D4A, SH3GLB1, SHF, SIGLEC1, SIGLEC14, SIN3B, SIPA1L1, SIPA1L2, SLC10A1, SLC12A4, SLC12A6, SLC12A8, SLC17A7, SLC19A2, SLC22A10, SLC23A3, SLC24A3, SLC25A24, SLC25A47, SLC26A8, SLC27A1, SLC30A1, SLC35F5, SLC37A1, SLC38A11, SLC47A2, SLC4A10, SLC4A11, SLC4A1AP, SLC4A8, SLC6A17, SLC6A2, SLC9A3, SLC9A9, SLC9B2, SLCO1B3, SLCO3A1, SLF1, SLITRK6, SLK, SMAD1, SMARCC2, SNAPC2, SNAPC4, SNTN, SOCS3, SORBS1, SOS1, SP100, SP110, SP140L, SP4, SPAG17, SPAG9, SPATA1, SPATA22, SPATA2L, SPATA7, SPCS3, SPEM2, SPG11, SPINT1, SPNS2, SPON1, SPRY2, SPTBN5, SRC, SREK1, SRGAP1, SRGAP2, SRSF7, SSBP2, STARD10, STARD8, STAT1, STAU2, STK39, STK4, STOX1, STRIP1, STT3A, STX1A, SUCLG1, SUPT16H, SVEP1, SVIL, SYNE1, SYNE2, SYNJ1, SYNPO2, SYT9, TACC2, TACR3, TADA3, TAF1A, TAF4, TANC2, TARBP1, TBC1D12, TBC1D22B, TBC1D23, TBC1D30, TBC1D31, TBCCD1, TBL3, TBX6, TCAIM, TCERG1, TCHH, TDP1, TEAD4, TENT5A, TESK1, TEX13A, TFR2, TG, TGFBRAP1, THSD7B, TIAM2, TIMELESS, TIPIN, TKT, TLK1, TLL2, TLR4, TM2D1, TM4SF1, TM4SF18, TMEM132E, TMEM169, TMEM219, TMEM39A, TMPRSS15, TMPRSS7, TMTC3, TNFRSF13B, TNIP1, TNNI3K, TNRC18, TNRC6C, TNS1, TOGARAM1, TOMM70, TOR4A, TP53, TP53INP2, TPR, TPRG1, TPTE2, TRAF3IP2, TRAF3IP3, TRAF5, TRAPPC6B, TRIM67, TRIM77, TRIP11, TRPA1, TRPM7, TRPV2, TRRAP, TSHB, TSKS, TSPEAR, TSSK3, TTC17, TTK, TTN, TUBD1, TULP3, TUT7, TXNDC9, TXNRD3, UBA2, UBE2K, UBE2Q1, UBE3C, UCHL1, UCK2, UCKL1, UGT2B28, UHRF2, ULBP1, ULK3, ULK4, UNC13B, UNC79, UNC80, UPF2, URB1, UROC1, USH2A, USP13, USP20, USP37, USP4, USP48, USP8, UTP18, UXS1, VHLL, VIM, VIPR2, VLDLR, VPS11, VPS13A, VPS13B, VPS13C, VPS35L, VPS50, VRK2, VSTM1, VWCE, VWDE, WASHC4, WASL, WDR11, WDR12, WDR26, WDR3, WDR31, WDR33, WEE2, WHAMM, WNK1, WNK4, WNT11, WRN, XIRP2, XKR7, YARS1, YEATS2, YTHDC2, ZBTB14, ZBTB25, ZBTB7A, ZC2HC1B, ZC3H12A, ZC3H3, ZC3H7A, ZDBF2, ZFP2, ZFR, ZFYVE16, ZFYVE9, ZIC4, ZNF100, ZNF107, ZNF155, ZNF169, ZNF207, ZNF214, ZNF3, ZNF30, ZNF311, ZNF354A, ZNF358, ZNF407, ZNF460, ZNF462, ZNF501, ZNF518B, ZNF569, ZNF592, ZNF618, ZNF644, ZNF701, ZNF726, ZNF729, ZNF76, ZNF80, ZNF831, ZNF850, ZNF875, ZSWIM2, ZSWIM4, ZXDB, ZYG11A
Column: 41467_2022_29655_MOESM5_ESM.xlsx-M-R3-Unnamed_47
Caption: of AKT1 results in a more dramatic reversion of resistance in M-R cells (Fig. **3**)  Supplementary Dataset 3

Genes (1179): A1CF, AAMP, AARS1, ABCA1, ABCA10, ABCA12, ABCA13, ABCA9, ABCC3, ABCC5, ABCD2, ABI1, ABO, ACAP2, ACSM2A, ACTG1, ACTN2, ADAM10, ADAM15, ADAM18, ADAM9, ADAMTS12, ADAMTS20, ADAMTSL4, ADGRA3, ADGRB3, ADGRE5, ADGRF3, ADGRG7, ADNP, AFG2A, AFM, AHNAK, AHNAK2, AIDA, AIP, AKAP13, AKAP9, AKR1C4, AKT1, ALDH16A1, ALS2, AMBRA1, ANKFN1, ANKHD1, ANKHD1-EIF4EBP3, ANKK1, ANKRD12, ANKRD18B, ANKRD28, ANKRD36, ANKRD6, ANLN, ANO1, ANO5, ANPEP, AP3B1, AP4B1, APAF1, APPL1, AQR, ARFGEF1, ARHGAP24, ARHGAP31, ARHGAP40, ARHGAP45, ARHGEF18, ARHGEF33, ARNT, ASIC4, ASNS, ATF2, ATIC, ATP11B, ATP2C1, ATP5F1C, ATP5PB, ATP6V1D, ATR, ATRX, ATXN7, AUH, AUTS2, B3GNT7, BAHD1, BAZ2B, BBX, BCL9L, BCR, BDKRB2, BIRC6, BLTP1, BLTP3B, BNC2, BOD1L1, BOP1, BPTF, BRCA1, BTBD16, C14orf93, C16orf89, C18orf63, C2, C8A, C9orf57, CA10, CABIN1, CABLES2, CACNA1G, CACNA1H, CACNA1S, CACNB2, CAMP, CAMTA1, CASP8, CAVIN2, CBX4, CCDC181, CCDC183, CCDC191, CCDC40, CCDC62, CCDC66, CCDC87, CCDC90B, CCDC9B, CCNL2, CCNT2, CCSER2, CCZ1B, CD1E, CD58, CDC42BPA, CDHR5, CDK11A, CDK5RAP2, CDKL5, CDON, CDSN, CELF1, CELF5, CELSR3, CENPN, CEP120, CEP170B, CEP192, CEP295, CEP350, CEP70, CEP78, CFAP20DC, CFAP57, CHD1, CHD3, CHD7, CHKB, CHL1, CHRM2, CHRM3, CHRNG, CIMAP2, CLASP1, CLDN18, CLEC16A, CLEC4F, CLK1, CLPB, CLPTM1L, CLPX, CMSS1, CMTR2, CNOT6, CNTN4, CNTNAP4, CNTNAP5, CNTROB, COG2, COG5, COL15A1, COL17A1, COL27A1, COL3A1, COL4A1, COL5A1, COL5A2, COL6A2, COL6A6, COLEC11, COMMD3, COMMD3-BMI1, COPA, COPG2, COPS5, CORIN, CPAP, CPB1, CPNE2, CPOX, CPS1, CPSF1, CPSF3, CPT1A, CPTP, CR1L, CRACR2A, CSE1L, CSMD1, CSN3, CSPG4, CSPG5, CSTF2T, CTAGE8, CTDSPL, CTH, CTNNA3, CTR9, CTTN, CUBN, CUL2, CUX2, CWC27, CYB5R5, CYBB, CYP26A1, CYP2B6, CYP4B1, CYP8B1, CYTH1, D2HGDH, DAB2IP, DAW1, DCAF1, DCAF13, DCBLD1, DCDC2C, DCHS1, DCK, DCLK1, DCTN1, DCUN1D1, DDI2, DDX10, DDX50, DDX51, DENND10, DENND6A, DEPDC1, DEPDC7, DGKG, DHX16, DHX29, DHX36, DHX38, DIDO1, DIXDC1, DKK1, DKKL1, DLC1, DLG5, DLGAP3, DLGAP5, DNAH1, DNAH2, DNAH6, DNAH8, DNAI4, DNAJA4, DNAJC1, DNAJC11, DNAJC18, DOCK8, DOCK9, DPP7, DPY19L2, DPYD, DRC7, DROSHA, DSC3, DST, DTD1, DTX3, DUSP21, DVL2, DXO, DYNC2H1, DYNC2I1, DZIP1L, ECD, EEA1, EEF2KMT, EFCAB3, EIF2AK1, EIF3G, EIF4A1, EIF4G1, ELAPOR1, ELAVL3, ELMO1, EML3, EML6, EPB41L4A, EPC2, EPHA4, EPPK1, EPRS1, ERAL1, ERP44, ESF1, ESPL1, ETV4, EXOSC3, EXPH5, F12, FAM13C, FAM167B, FAM186B, FAM220A, FANCE, FANCM, FAT1, FAT3, FBN1, FBN2, FBN3, FBXL3, FBXO15, FBXO30, FERMT2, FGFR2, FILIP1L, FLACC1, FLI1, FMN1, FMNL1, FMO2, FNDC3B, FNIP2, FOXA3, FOXJ2, FOXP1, FPGT-TNNI3K, FRMD6, FSIP1, FSIP2, FUT8, GABBR1, GABPB1, GABRB1, GABRB2, GABRB3, GAL3ST3, GANAB, GARIN4, GATAD2B, GBA1, GDI1, GFM2, GFOD2, GGPS1, GIMAP8, GLI2, GLS2, GNAQ, GNAT3, GORASP1, GOT1L1, GP6, GPD1L, GPI, GPR107, GPR137B, GPR179, GPR18, GRAMD1B, GRAMD4, GRIA3, GRID2, GRIN2B, GRINA, GRIP1, GRM6, GSAP, GSG1L, GTF2H1, GTF2IRD1, GTF2IRD2B, GTPBP4, GZMA, H2AC25, H2AZ2, H2BC15, H4C6, HACD3, HAPSTR1, HCFC1, HCK, HCST, HEATR5A, HEATR5B, HEATR9, HECTD1, HECTD4, HENMT1, HERC1, HFM1, HIPK1, HIVEP1, HLCS, HMCN1, HOXC10, HOXC8, HPDL, HPGD, HSDL2, HSF2, HSPA14, HSPG2, HYOU1, IARS2, ICE1, IFI16, IFT56, IGFLR1, IGSF3, IGSF9, IK, IKBKE, IL10RA, IL1RAPL1, IL32, IL36R, IL40, IMPDH1, INPP5B, INPP5J, INSR, INTS14, INTS3, INVS, IQSEC3, IQUB, IRF7, IRS4, ISLR, IST1, ITCH, ITGA10, ITGA7, ITGA8, ITGB3BP, ITIH6, ITPR1, ITPR2, JAKMIP2, JARID2, JMJD1C, JPH1, JTB, KALRN, KANK2, KAT6A, KCNA1, KCNAB2, KCND1, KCNH7, KCNQ3, KDM3A, KDM5A, KDM6B, KERA, KHSRP, KIAA0825, KIAA1217, KIF13B, KIF18B, KIF1A, KIF1C, KIF20B, KIF21A, KIF24, KIF2B, KIF3A, KIF5B, KIF6, KIN, KLHDC10, KLHL31, KMT2C, KRT13, KRT16, KRT32, KRT74, KRTAP10-7, L2HGDH, LAMA1, LAMA3, LAMA5, LAPTM4B, LARP4, LCN10, LEO1, LETMD1, LGALS4, LGR4, LIMK1, LMCD1, LNPK, LOXL2, LRIG3, LRP1B, LRP8, LRRC23, LRRC41, LRRC56, LRRC7, LRRC9, LRRN3, LRRN4, LRRTM1, LRRTM3, LRRTM4, LTB4R, LTBP1, LTO1, LYST, MACF1, MAGEC3, MAGI1, MAN2B1, MAN2C1, MAP2K7, MAP4K1, MAP9, MAPK4, MARCHF6, MARCO, MARS1, MATCAP1, MATN2, MATN3, MAU2, MBTPS2, MCCC2, MCF2L2, MCM3AP, MDGA1, MDM4, ME1, ME3, MED13, MED13L, MED23, MELTF, MEX3A, MFN1, MFSD1, MGAM, MINDY4, MITF, MKI67, MLXIPL, MMEL1, MND1, MNDA, MOCOS, MORC1, MPHOSPH9, MPPED2, MPV17L2, MRC1, MRPL46, MRPS30, MRPS5, MTERF3, MTFMT, MTMR4, MTMR6, MTPAP, MTUS1, MUC16, MUC17, MUC19, MUC21, MUC6, MVB12A, MVP, MYB, MYCBP2, MYF5, MYH1, MYH4, MYH8, MYLK3, MYO10, MYO15A, MYO1D, MYOM2, MYPN, N4BP1, N4BP2, N4BP3, NAAA, NAT10, NBAS, NBEA, NBN, NBPF9, NCKAP5, NCOA6, NCSTN, NDRG3, NDST4, NDUFA13, NEB, NEDD4, NEFH, NEK3, NEK7, NELL1, NEMF, NEU4, NFAT5, NFATC4, NFRKB, NHLRC1, NHSL1, NIPSNAP2, NKX3-1, NLE1, NLN, NLRP3, NME8, NOL8, NOP58, NOTUM, NPNT, NR0B1, NSD3, NSRP1, NT5DC1, NUCB2, NUDCD1, NUDT1, NUFIP2, NUP85, NUSAP1, NVL, NXPH4, ODR4, OGDHL, OR13C9, OR51A4, OR51G1, OR52R1, OR5D16, OR5H14, OR6F1, OR8D2, OR9G4, OSBPL5, OTUD4, PAM, PAN2, PARP1, PARP8, PATJ, PAXBP1, PBRM1, PCBP4, PCDH17, PCDHA1, PCDHA2, PCDHA3, PCDHA4, PCDHA5, PCDHA6, PCDHA7, PCDHA8, PCDHA9, PCED1B, PCLO, PCNX2, PDE1A, PDE4A, PDE4D, PDE5A, PDE6G, PDE8A, PDLIM7, PDS5B, PDZRN3, PELI1, PER1, PER2, PFKFB3, PFKM, PFKP, PFN3, PGC, PHF11, PHF8, PHGDH, PHYHD1, PHYHIPL, PIGA, PIGB, PIGN, PIGY, PIM3, PITX2, PIWIL1, PKD1L1, PKDREJ, PKHD1, PKHD1L1, PKP1, PLA2G4E, PLA2R1, PLCD1, PLEKHF2, PLEKHG1, PLEKHG2, PLXNB1, PML, PNISR, PNMA8B, PNPLA7, POFUT4, POGLUT2, POGZ, POLA1, POLD4, POLR2A, POLR3A, POP1, POSTN, POT1, PPARG, PPIP5K2, PPP1R10, PPP1R12A, PPP1R12B, PPP1R12C, PPP1R13B, PPP1R16A, PPP1R26, PPP1R36, PPP2CB, PPP3CB, PPP4R4, PPWD1, PRAMEF14, PRAMEF19, PRAMEF5, PRDM16, PRDX1, PRF1, PRKACG, PRKAG1, PRKCA, PRKDC, PRKG1, PRMT1, PRMT3, PRMT6, PROM1, PRPF19, PRPF4, PRPF40B, PRPF8, PRR15, PRR5, PRSS55, PSD, PSD3, PSORS1C1, PSTPIP2, PTBP1, PTGES3, PTGS2, PTK2, PTK7, PTPN13, PTPRD, PTPRN2, PTPRT, PTPRU, PTPRZ1, PTX4, PWP1, PYGL, PZP, QSOX1, RAB34, RAB3D, RACGAP1, RAD54L2, RAI1, RASGRP1, RAVER2, RBBP5, RBFOX2, RBL1, RBM27, RC3H1, RELL2, RERG, REV3L, RFX7, RGS1, RGS10, RGS3, RHBDL3, RHD, RHOD, RIC8B, RIMS1, RLN1, RNF139, RNF17, RNF215, ROBO2, RORB, RP1, RP1L1, RPE65, RPL21, RPL35A, RPL36A, RPL36A-HNRNPH2, RPL7L1, RPS6KA4, RRP15, RRP7A, RS1, RSPO1, RSRC2, RTBDN, RTKN, RUFY1, RYR2, SALL2, SALL3, SAP130, SART3, SASH1, SASS6, SCAF8, SCAI, SCAND3, SCHIP1, SCIMP, SCML2, SCN10A, SCN1A, SCN3A, SCN4A, SCN7A, SCN9A, SCNN1B, SCRN2, SDCCAG8, SEC24C, SEC61B, SEMA3B, SEMA3D, SEMA3E, SEMA3G, SEMA6A, SENP6, SEPTIN14, SEPTIN4, SEPTIN7, SESN3, SETBP1, SETD2, SETD5, SETDB1, SF3A2, SFTPB, SGSM3, SH2B3, SH2D4A, SH3BGR, SH3GLB1, SH3KBP1, SHC1, SHPRH, SIGLEC1, SIN3B, SIPA1L1, SIPA1L2, SIX5, SKIC3, SLC12A6, SLC16A6, SLC23A3, SLC24A3, SLC25A2, SLC25A21, SLC25A24, SLC25A47, SLC26A6, SLC27A1, SLC2A4, SLC30A1, SLC30A2, SLC38A11, SLC3A1, SLC47A2, SLC4A11, SLC4A8, SLC4A9, SLC6A2, SLC9A3, SLC9A4, SLC9A9, SLC9B2, SLCO1B3, SLK, SMAD1, SMARCC2, SMC1B, SNTN, SOCS3, SORBS1, SOS1, SOS2, SOX30, SP100, SP110, SP4, SPAG17, SPAG9, SPATA13, SPATA22, SPATA2L, SPATA7, SPEM2, SPINK2, SPINT1, SPMIP6, SPNS2, SPON1, SPRY2, SPTA1, SRCAP, SRD5A3, SREK1, SRGAP1, SRGAP2, SRL, SRSF9, SSR1, SSTR5, ST6GALNAC6, STAB1, STAG1, STARD10, STARD8, STAT1, STAT3, STAU2, STK39, STOX1, STRN, STT3A, STX7, STYK1, SULF2, SUPT16H, SVEP1, SVIP, SYCE2, SYNE1, SYNE2, SYNPO2, SYT3, SYT9, TACC2, TACO1, TACR3, TAF10, TAFAZZIN, TANC2, TARS3, TAS1R3, TBC1D22A, TBC1D22B, TBC1D23, TBC1D30, TBCCD1, TBCE, TBX18, TCERG1, TCHH, TCP11L2, TDP1, TEAD4, TECTA, TENM1, TENM4, TET1, TEX13A, TFR2, TG, TGFBRAP1, THBS2, TINF2, TKT, TLL2, TM2D1, TM4SF1, TMC1, TMC8, TMEM106C, TMEM132E, TMEM169, TMEM183A, TMEM205, TMEM219, TMEM39A, TMPRSS15, TMPRSS6, TMPRSS7, TMTC3, TNFRSF13B, TNFSF13, TNFSF14, TNNI3K, TNRC18, TNRC6C, TOGARAM1, TOP2B, TP53, TPM2, TPTE2, TRAF3IP2, TRAF5, TRAPPC6B, TRAPPC8, TRIM2, TRIM35, TRIM36, TRIM66, TRIM67, TRIM77, TRPA1, TRPM1, TRPM7, TRPS1, TRRAP, TSHB, TSHZ3, TTC6, TTK, TTLL5, TTN, TUBD1, TUT7, TXK, TXNDC9, TXNRD1, TYW1, UBB, UBE2K, UBE2Q1, UCHL1, UGGT2, UGT2B28, UHRF2, ULBP1, ULK3, UNC80, UPF2, URB1, USP13, USP20, USP4, USP48, UTP25, UTP4, UVSSA, VAMP2, VEGFC, VIPR2, VLDLR, VPS11, VPS13A, VPS13B, VPS13C, VPS13D, VPS29, VPS35, VPS50, VRK1, VSTM1, VWDE, WAC, WASHC4, WASL, WDFY3, WDR11, WDR24, WDR26, WDR7, WDR81, WDR87, WDR90, WEE2, WHAMM, WHR1, WNK1, WNT11, WNT3A, WRN, XIRP2, XPO7, YARS1, YEATS2, YIPF6, YTHDF2, ZBTB25, ZC3H12A, ZC3H14, ZC3H3, ZC3H7A, ZDBF2, ZFAND1, ZFAND4, ZFHX2, ZFP2, ZFPM2, ZFR, ZFYVE16, ZFYVE9, ZIC4, ZNF107, ZNF155, ZNF160, ZNF195, ZNF207, ZNF214, ZNF217, ZNF311, ZNF319, ZNF335, ZNF354A, ZNF358, ZNF407, ZNF501, ZNF512B, ZNF544, ZNF560, ZNF561, ZNF613, ZNF676, ZNF681, ZNF710, ZNF717, ZNF724, ZNF726, ZNF76, ZNF780B, ZNF789, ZNF790, ZNF80, ZNF831, ZNF835, ZNF836, ZNF92, ZSCAN32, ZSWIM4, ZW10, ZXDB, ZYG11A, ZYG11B, ZYX, ZZEF1
Column: 41467_2022_29655_MOESM5_ESM.xlsx-M-R5-Unnamed_38
Caption: of AKT1 results in a more dramatic reversion of resistance in M-R cells (Fig. **3**)  Supplementary Dataset 3

Genes (1181): A1CF, AAMP, AARS1, ABCA1, ABCA10, ABCA12, ABCA13, ABCA9, ABCC3, ABCC5, ABCD2, ABI1, ABO, ACAP2, ACSM2A, ACTG1, ACTN2, ADAM10, ADAM15, ADAM18, ADAM9, ADAMTS12, ADAMTS20, ADAMTSL4, ADGRA3, ADGRB3, ADGRF3, ADGRG7, ADNP, AFG2A, AFM, AGAP9, AHNAK, AHNAK2, AIDA, AIP, AKAP13, AKAP9, AKR1C4, AKT1, ALDH16A1, ALS2, AMBRA1, ANKFN1, ANKHD1, ANKHD1-EIF4EBP3, ANKK1, ANKRD12, ANKRD18B, ANKRD28, ANKRD36, ANKRD6, ANLN, ANO1, ANO5, ANPEP, AP3B1, AP4B1, APAF1, APPL1, AQR, ARFGEF1, ARHGAP24, ARHGAP31, ARHGAP40, ARHGAP45, ARHGEF18, ARHGEF33, ARNT, ASIC4, ASNS, ATF2, ATIC, ATP11B, ATP2C1, ATP5F1C, ATP5PB, ATP6V1D, ATR, ATRX, ATXN7, AUH, AUTS2, B3GNT7, BAHD1, BAZ2B, BBX, BCL9L, BCR, BDKRB2, BIRC6, BLTP1, BLTP3B, BNC2, BOD1L1, BOP1, BPTF, BRCA1, BTBD16, C14orf93, C16orf89, C18orf63, C1S, C2, C8A, C9orf57, CA10, CABIN1, CABLES2, CACNA1G, CACNA1H, CACNA1S, CACNB2, CAMP, CAMTA1, CASP8, CAVIN2, CBX4, CCDC181, CCDC183, CCDC191, CCDC40, CCDC62, CCDC66, CCDC87, CCDC90B, CCDC9B, CCNL2, CCNT2, CCSER2, CCZ1B, CD1E, CD58, CDC42BPA, CDHR5, CDK11A, CDK5RAP2, CDKL5, CDON, CDSN, CELF1, CELF5, CELSR3, CENPN, CEP120, CEP170B, CEP192, CEP295, CEP350, CEP70, CEP78, CFAP20DC, CFAP57, CHD1, CHD3, CHD7, CHKB, CHL1, CHRM2, CHRM3, CHRNG, CIMAP2, CLASP1, CLDN18, CLEC16A, CLEC4F, CLK1, CLPB, CLPTM1L, CLPX, CMSS1, CMTR2, CNOT6, CNTN4, CNTNAP4, CNTNAP5, CNTROB, COG2, COG5, COL15A1, COL17A1, COL27A1, COL3A1, COL4A1, COL5A1, COL5A2, COL6A2, COL6A6, COLEC11, COMMD3, COMMD3-BMI1, COPA, COPG2, COPS5, CORIN, CPAP, CPB1, CPNE2, CPOX, CPS1, CPSF1, CPSF3, CPT1A, CPTP, CR1L, CRACR2A, CSE1L, CSMD1, CSN3, CSPG4, CSPG5, CSTF2T, CTAGE8, CTDSPL, CTH, CTNNA3, CTR9, CTTN, CUBN, CUL2, CUX2, CWC27, CYB5R5, CYBB, CYP26A1, CYP2B6, CYP4B1, CYP8B1, CYTH1, D2HGDH, DAB2IP, DAW1, DCAF1, DCAF13, DCBLD1, DCDC2C, DCHS1, DCK, DCLK1, DCTN1, DCUN1D1, DDI2, DDX10, DDX50, DDX51, DENND10, DENND6A, DEPDC1, DEPDC7, DGKG, DHX16, DHX29, DHX36, DHX38, DIDO1, DIXDC1, DKK1, DKKL1, DLC1, DLG5, DLGAP3, DLGAP5, DNAH1, DNAH2, DNAH6, DNAH8, DNAI4, DNAJA4, DNAJC1, DNAJC11, DNAJC18, DOCK8, DOCK9, DPP7, DPY19L2, DPYD, DRC7, DROSHA, DSC3, DST, DTD1, DTX3, DUS2, DUSP21, DVL2, DXO, DYNC2H1, DYNC2I1, DZIP1L, ECD, EEA1, EEF2KMT, EFCAB3, EIF2AK1, EIF3G, EIF4A1, EIF4G1, ELAPOR1, ELAVL3, ELMO1, EML3, EML6, EPB41L4A, EPC2, EPHA4, EPPK1, EPRS1, ERAL1, ERP44, ESF1, ESPL1, ETV4, EXOSC3, EXPH5, F12, FAM13C, FAM167B, FAM186B, FAM220A, FANCE, FANCM, FAT1, FAT3, FBN1, FBN2, FBN3, FBXL3, FBXO15, FBXO30, FERMT2, FGFR2, FILIP1L, FLACC1, FLI1, FMN1, FMNL1, FMO2, FNDC3B, FNIP2, FOXA3, FOXJ2, FOXP1, FPGT-TNNI3K, FRMD6, FSIP1, FSIP2, FUT8, GABBR1, GABPB1, GABRB1, GABRB2, GABRB3, GAL3ST3, GANAB, GARIN4, GATAD2B, GBA1, GDI1, GFM2, GFOD2, GGPS1, GIMAP8, GLI2, GLS2, GNAQ, GNAT3, GORASP1, GOT1L1, GP6, GPD1L, GPI, GPR107, GPR137B, GPR179, GPR18, GRAMD1B, GRAMD4, GRIA3, GRID2, GRIN2B, GRINA, GRIP1, GRM6, GSAP, GSG1L, GTF2H1, GTF2IRD1, GTF2IRD2B, GTPBP4, GZMA, H2AC25, H2AZ2, H2BC15, H4C6, HACD3, HAPSTR1, HCFC1, HCK, HCST, HEATR5A, HEATR5B, HEATR9, HECTD1, HECTD4, HENMT1, HERC1, HFM1, HIPK1, HIVEP1, HLCS, HMCN1, HOXC10, HOXC8, HPDL, HPGD, HSDL2, HSF2, HSPA14, HSPG2, HYOU1, IARS2, ICE1, IFI16, IFT56, IGFLR1, IGSF3, IGSF9, IK, IKBKE, IL10RA, IL1RAPL1, IL32, IL36R, IL40, IMPDH1, INPP5B, INPP5J, INSR, INTS14, INTS3, INVS, IQCJ-SCHIP1, IQSEC3, IQUB, IRF7, IRS4, ISLR, IST1, ITCH, ITGA10, ITGA7, ITGA8, ITGB3BP, ITIH6, ITPR1, ITPR2, JAKMIP2, JARID2, JMJD1C, JPH1, JTB, KALRN, KANK2, KAT6A, KCNA1, KCNAB2, KCND1, KCNH7, KCNQ3, KDM3A, KDM5A, KDM6B, KERA, KHSRP, KIAA0825, KIAA1217, KIF13B, KIF18B, KIF1A, KIF1C, KIF20B, KIF21A, KIF24, KIF2B, KIF3A, KIF5B, KIF6, KIN, KLHDC10, KLHL31, KMT2C, KRT13, KRT16, KRT32, KRT74, KRTAP10-7, L2HGDH, LAMA1, LAMA3, LAMA5, LAPTM4B, LARP4, LCN10, LCOR, LEO1, LETMD1, LGALS4, LGR4, LIMK1, LMCD1, LNPK, LOXL2, LRIG3, LRP1B, LRP8, LRRC23, LRRC41, LRRC56, LRRC7, LRRC9, LRRN3, LRRN4, LRRTM1, LRRTM3, LRRTM4, LTB4R, LTBP1, LTO1, LYST, MACF1, MAGEC3, MAGI1, MAN2B1, MAN2C1, MAP2K7, MAP4K1, MAP9, MAPK4, MARCO, MATCAP1, MATN2, MATN3, MAU2, MBTPS2, MCCC2, MCF2L2, MCM3AP, MDGA1, MDM4, ME1, ME3, MED13, MED13L, MED23, MELTF, MEX3A, MFN1, MFSD1, MGAM, MINDY4, MITF, MKI67, MLIP, MLXIPL, MMEL1, MND1, MNDA, MOCOS, MORC1, MPHOSPH9, MPPED2, MPV17L2, MRC1, MRPL46, MRPS30, MRPS5, MTERF3, MTFMT, MTMR4, MTMR6, MTPAP, MTUS1, MUC16, MUC17, MUC19, MUC21, MUC6, MVB12A, MVP, MYB, MYCBP2, MYF5, MYH1, MYH4, MYH8, MYLK3, MYO10, MYO15A, MYO1D, MYOM2, MYPN, N4BP1, N4BP2, N4BP3, NAAA, NAT10, NBAS, NBEA, NBN, NBPF9, NCKAP5, NCOA6, NCSTN, NDRG3, NDST4, NDUFA13, NEB, NEDD4, NEFH, NEK3, NEK7, NELL1, NEMF, NEU4, NFAT5, NFATC4, NFRKB, NHLRC1, NHSL1, NIPSNAP2, NKX3-1, NLE1, NLN, NLRP3, NME8, NOL8, NOP58, NOTUM, NPNT, NR0B1, NSD3, NSRP1, NT5DC1, NUCB2, NUDCD1, NUDT1, NUFIP2, NUP85, NUSAP1, NVL, NXPH4, ODR4, OGDHL, OR13C9, OR51A4, OR51G1, OR52R1, OR5D16, OR5H14, OR6F1, OR8D2, OR9G4, OSBPL5, OTUD4, PAM, PAN2, PARP1, PARP8, PATJ, PAXBP1, PBRM1, PCBP4, PCDH17, PCDHA1, PCDHA2, PCDHA3, PCDHA4, PCDHA5, PCDHA6, PCDHA7, PCDHA8, PCDHA9, PCED1B, PCLO, PCNX2, PDE1A, PDE4A, PDE4D, PDE5A, PDE6G, PDE8A, PDLIM7, PDS5B, PDZRN3, PELI1, PER1, PER2, PFKFB3, PFKM, PFKP, PFN3, PGC, PHF11, PHF8, PHGDH, PHYHD1, PHYHIPL, PIGA, PIGB, PIGN, PIGY, PIM3, PITX2, PIWIL1, PKD1L1, PKDREJ, PKHD1, PKHD1L1, PKP1, PLA2G4E, PLA2R1, PLCD1, PLEKHF2, PLEKHG1, PLEKHG2, PLPPR3, PLXNB1, PML, PNISR, PNMA8B, PNPLA7, POFUT4, POGLUT2, POGZ, POLA1, POLD4, POLR2A, POLR3A, POP1, POSTN, POT1, PPARG, PPIP5K2, PPP1R10, PPP1R12A, PPP1R12B, PPP1R12C, PPP1R13B, PPP1R16A, PPP1R26, PPP1R36, PPP2CB, PPP3CB, PPP4R4, PPWD1, PRAMEF14, PRAMEF19, PRAMEF5, PRDM16, PRDX1, PRF1, PRKACG, PRKAG1, PRKCA, PRKDC, PRKG1, PRMT1, PRMT3, PRMT6, PROM1, PRPF19, PRPF4, PRPF40B, PRPF8, PRR15, PRR5, PRSS55, PSD, PSD3, PSORS1C1, PSTPIP2, PTBP1, PTGES3, PTGS2, PTK2, PTK7, PTPN13, PTPRD, PTPRN2, PTPRT, PTPRU, PTPRZ1, PTX4, PWP1, PYGL, PZP, QSOX1, RAB34, RAB3D, RACGAP1, RAD54L2, RAI1, RASGRP1, RAVER2, RBBP5, RBFOX2, RBL1, RBM27, RC3H1, RELL2, RERG, REV3L, RFX7, RGS1, RGS10, RGS3, RHBDL3, RHD, RHOD, RIC8B, RIMS1, RLN1, RNF139, RNF17, RNF215, ROBO2, RORB, RP1, RP1L1, RPE65, RPL21, RPL35A, RPL36A, RPL36A-HNRNPH2, RPL7L1, RPS6KA4, RRP15, RRP7A, RS1, RSPO1, RSRC2, RTBDN, RTKN, RUFY1, RYR2, SALL2, SALL3, SAP130, SART3, SASH1, SASS6, SCAF8, SCAI, SCAND3, SCHIP1, SCIMP, SCML2, SCN10A, SCN1A, SCN3A, SCN4A, SCN7A, SCN9A, SCNN1B, SCRN2, SDCCAG8, SEC24C, SEC61B, SEMA3B, SEMA3D, SEMA3E, SEMA3G, SEMA6A, SENP6, SESN3, SETBP1, SETD2, SETD5, SETDB1, SF3A2, SFTPB, SGSM3, SH2B3, SH2D4A, SH3BGR, SH3GLB1, SH3KBP1, SHC1, SHPRH, SIGLEC1, SIN3B, SIPA1L1, SIPA1L2, SIX5, SKIC3, SLC12A6, SLC16A6, SLC23A3, SLC24A3, SLC25A2, SLC25A21, SLC25A24, SLC25A47, SLC26A6, SLC27A1, SLC2A4, SLC30A1, SLC30A2, SLC38A11, SLC3A1, SLC47A2, SLC4A11, SLC4A8, SLC4A9, SLC6A2, SLC9A3, SLC9A4, SLC9A9, SLC9B2, SLCO1B3, SLK, SMAD1, SMARCC2, SMC1B, SNTN, SOCS3, SORBS1, SOS1, SOS2, SOX30, SP100, SP110, SP4, SPAG17, SPAG9, SPATA13, SPATA22, SPATA2L, SPATA7, SPEM2, SPINK2, SPINT1, SPMIP6, SPNS2, SPON1, SPRY2, SPTA1, SRCAP, SRD5A3, SREK1, SRGAP1, SRGAP2, SRL, SRSF9, SSR1, SSTR5, ST6GALNAC6, STAB1, STAG1, STARD10, STARD8, STAT1, STAT3, STAU2, STK39, STOX1, STRN, STT3A, STX7, STYK1, SULF2, SUPT16H, SVEP1, SVIP, SYCE2, SYNE1, SYNE2, SYNPO2, SYT3, SYT9, TACC2, TACO1, TACR3, TAF10, TANC2, TARS3, TAS1R3, TBC1D22A, TBC1D22B, TBC1D23, TBC1D30, TBCCD1, TBCE, TBX18, TCERG1, TCHH, TCP11L2, TDP1, TEAD4, TECTA, TENM1, TENM4, TET1, TEX13A, TFR2, TG, TGFBRAP1, THBS2, TIAM2, TINF2, TKT, TLL2, TM2D1, TM4SF1, TMC1, TMC8, TMEM106C, TMEM132E, TMEM169, TMEM183A, TMEM205, TMEM219, TMEM39A, TMPRSS15, TMPRSS6, TMPRSS7, TMTC3, TNFRSF13B, TNFSF13, TNFSF14, TNNI3K, TNRC18, TNRC6C, TOGARAM1, TOP2B, TP53, TPM2, TPRG1, TPTE2, TRAF3IP2, TRAF5, TRAPPC6B, TRAPPC8, TRIM2, TRIM35, TRIM36, TRIM66, TRIM67, TRIM77, TRPA1, TRPM1, TRPM7, TRPS1, TRRAP, TSHB, TSHZ3, TTC6, TTK, TTLL5, TTN, TUBD1, TUT7, TXK, TXNDC9, TXNRD1, TYW1, UBB, UBE2K, UBE2Q1, UCHL1, UGGT2, UGT2B28, UHRF2, ULBP1, ULK3, UNC80, UPF2, URB1, USP13, USP20, USP4, USP48, UTP25, UTP4, UVSSA, VAMP2, VEGFC, VIPR2, VLDLR, VPS11, VPS13A, VPS13B, VPS13C, VPS13D, VPS29, VPS35, VPS50, VRK1, VSTM1, VWDE, WAC, WASHC4, WASL, WDFY3, WDR11, WDR24, WDR26, WDR7, WDR81, WDR87, WDR90, WEE2, WHAMM, WHR1, WNK1, WNT11, WNT3A, WRN, XIRP2, XPO7, YARS1, YEATS2, YIPF6, YTHDF2, ZBTB25, ZC3H12A, ZC3H14, ZC3H3, ZC3H7A, ZDBF2, ZFAND1, ZFAND4, ZFHX2, ZFP2, ZFPM2, ZFR, ZFYVE16, ZFYVE9, ZIC4, ZNF107, ZNF155, ZNF160, ZNF195, ZNF207, ZNF214, ZNF217, ZNF311, ZNF319, ZNF335, ZNF354A, ZNF358, ZNF407, ZNF501, ZNF512B, ZNF544, ZNF560, ZNF561, ZNF613, ZNF676, ZNF681, ZNF710, ZNF717, ZNF724, ZNF726, ZNF76, ZNF780B, ZNF789, ZNF790, ZNF80, ZNF831, ZNF835, ZNF836, ZNF92, ZSCAN32, ZSWIM4, ZW10, ZXDB, ZYG11A, ZYG11B, ZYX, ZZEF1
Column: 41467_2022_29655_MOESM5_ESM.xlsx-M-R5-Unnamed_45
Caption: of AKT1 results in a more dramatic reversion of resistance in M-R cells (Fig. **3**)  Supplementary Dataset 3

Paper: PMC9019088 (part 4 of 14)
